Paper: PMC12874927
Gene lists read by software from the paper's tables and supplementary files (Rummagene). Names were converted to human gene symbols, whatever the organism studied; row order is not kept.

Column: 12864_2025_Article_12502.nxml-Table_1-Nearest_geneb
Genes (20): CENPE, LCLAT1, NRIP2, LRMDA, PDE3B, MDGA1, ALOX15, GALNT15, EML6, NOL4, BTBD9, NTRK2, SPTLC2, NEURL1B, UNC5C, DNAJB6, KPNA2, CDK14, MSH4, TESPA1

Column: 12864_2025_12502_MOESM2_ESM.xlsx-Table_S3-Unnamed_4
Genes (40): UNC5CL, ILRUN, ASB1, PPARD, DNAJB6, LRFN2, CDK14, GRM4, CCHCR1, FRMPD1, WIPI2, ALOX15, KIF6, MDGA1, PLEKHH2, PABPC4L, DPP9, KCNK5, BTBD9, LRMDA, SPDEF, BLTP3A, TMEM117, BMP5, NUDT3, ZFAND3, RNF216, SLC26A8, RTN4, KCNK17, GLP1R, KPNA2, ANKS1A, SLC38A4, UNC5C, SLC41A2, TCP11, PIK3R6, FKBP5, GAS7
